Paper: PMC3822836
Source: Rummagene, which extracts columns of genes from supplementary tables. Genes are given as human symbols even where the study used another organism, and not in the table's order.

Column: jcmm0016-0649.nxml--SNARES
Caption: competition for regulatory proteins. Because many of the SNARE-deficient transgenic mice are embryonic lethal (**Table 4**)  Mast cell phenotype of SNARE knockout animals/cellsVAMP-2VAMP-3VAMP-8Syntaxin 4SNAP-23
Genes (5): VAMP3, SNAP23, VAMP8, VAMP2, VAMP7
